Paper: PMC11919698
Source: Rummagene, which extracts columns of genes from supplementary tables. Genes are given as human symbols even where the study used another organism, and not in the table's order.

Column: 41380_2024_2777_MOESM5_ESM.xlsx-LIBD_overlap-hgnc_id; 41380_2024_2777_MOESM5_ESM.xlsx-LIBD_overlap-gene_name
Genes (10): ARRDC3 ODC1 SERP1 SLC43A2 HMGN2 CDH2 TXNIP HMGB2 SNURF ZNF442

Column: 41380_2024_2777_MOESM6_ESM.xlsx-Siginificant_region_overlap-SYMBOL
Genes (20): XPO1 TXNIP ODC1 SLC43A2 ZNF844 PLOD1 CDH2 ADAMTSL4 SLC2A4RG ZNF442 KCNK10 ARRDC3 CLK4 HMGB2 SLC16A6 MFF SLC16A14 HMGN2 OGA SLC44A2

Column: 41380_2024_2777_MOESM10_ESM.xlsx-NAc-Priority_Genes_Targeted
Genes (11): KCNK10 OGA TFRC ODC1 CIB2 GRM5 SLC16A6 GBA2 XPO1 CLK4 PLOD1

Column: 41380_2024_2777_MOESM10_ESM.xlsx-PFC_full_top_100_genes-Priority_Genes_Targeted
Genes (46): SIRT5 GART AMY2B CA11 SMO FKBP5 GABRB1 EPHX1 PLA2G4A GABRB3 SLC22A6 CPT1A RPS19 HSD11B1 OGA EIF2AK2 AKR1C2 COMT NISCH SCN2A P2RY2 AASS PLOD1 ODC1 ERBB2 HDAC7 SLC7A2 CDK16 HTR5A NDUFB9 MCL1 DDR1 ADRA1A XPO1 SLC16A6 PMP2 POLE3 TRPM4 CLK4 RORB RAD52 S100A6 ACSL4 AKR1A1 PRMT1 SERPING1

Column: 41380_2024_2777_MOESM10_ESM.xlsx-PFC_filtered-Priority_Genes_Targeted
Genes (16): P2RY2 COMT GABRB1 ODC1 AKR1A1 ADRA1A GABRB3 PRMT1 SMO OGA SCN2A GART XPO1 ERBB2 EPHX1 HSD11B1
